Paper: PMC7044189
Gene lists read by software from the paper's tables and supplementary files (Rummagene). Names were converted to human gene symbols, whatever the organism studied; row order is not kept.

Column: fphys-11-00114.nxml--Endothelial_marker
Caption: been found to express the lymphatic markers VEGFR3, LYVE1, and CCL21, but not PROX1 (**Table 1**)  Expression pattern of hybrid vesselsPROX1LYVE1PDPNCCL21Integrin α9VEGFR3SOX18NRP2EndomucinCALCRLKLF4VE-CadherinVEGFR2FOXC2EPHB4CD31CD34TIE2PLVAPvWFVEGFR1Ephrin B2NRP1
Genes (18): CALCRL, CCL21, CD34, EPHB4, FLT1, FLT4, FOXC2, KDR, KLF4, LYVE1, NRP1, NRP2, PDPN, PECAM1, PLVAP, PROX1, SOX18, TEK
